Paper: PMC6878796
Source: Rummagene, which extracts columns of genes from supplementary tables. Genes are given as human symbols even where the study used another organism, and not in the table's order.

Column: BMRI2019-4128315.nxml--CircRNA-related_genes
Caption: and the results of circRNA target genes (mRNA) in the circRNA-miRNA-mRNA network. The results (**Table 3**)  Identification of the top 10 circRNAs associated with islet β-cell autophagyCSF1MAPK1MAPK8 (JNK)MAPK9MAPTDAB2IPHRKRIPK1RASSF5CLOCK
Genes (9): RIPK1, DAB2IP, MAPT, CSF1, HRK, MAPK1, MAPK9, CLOCK, RASSF5
